Gene lists read by software from the paper's tables and supplementary files (Rummagene). Names were converted to human gene symbols, whatever the organism studied; row order is not kept.

Genes (22): FTO, YTHDC2, METTL16, TRMT61A, FMR1, YTHDF1, TRMT10B, PCIF1, ALKBH5, TRMT10C, FBL, METTL4, HNRNPA2B1, ALKBH1, ALKBH3, CMTR1, METTL3, TRMT61B, YTHDC1, YTHDF2, ELAVL1, YTHDF3
Column: v1.xml-Table_2-Enzymes

Paper: PMC9974562
